Paper: PMC12003246
Gene lists read by software from the paper's tables and supplementary files (Rummagene). Names were converted to human gene symbols, whatever the organism studied; row order is not kept.

Column: 12672_2025_Article_2124.nxml-Table_1-Immune_cell
Genes (14): CCR7 CD1C CD79A CD8B HLA-DPA1 HLA-DQB1 HLA-DRA IRF5 ITGAM ITGAX MS4A4A NRP1 PTGS2 VSIG4
